Paper: PMC8305018
Gene lists read by software from the paper's tables and supplementary files (Rummagene). Names were converted to human gene symbols, whatever the organism studied; row order is not kept.

Column: cells-10-01831.nxml--RHO_GTPases
Caption: for the selective interaction with structurally and functionally diverse proteins (the so-called downstream effectors; **Table 1**)  RHO GTPases, potential effectors and their functions in mammalian cellsRHOACitron kinaseMBSDIA 1/2RHOBRHOCRHOHRAC1MLK 2/3 *WAVEp70 S6 kinase *IQGAP1/2 *MEKK1/4 *POR1p67phox*PI3 kinaseDAG kinasePLCβ2 *RAC1BRAC2RAC3RHOGCDC42PAK4MRCKα/βTCLRHODRIFRND1RND2RND3ROCKI
Genes (19): RHOH, RHOD, CDC42, CD33, ARFIP2, RND2, RHOC, RND1, WASF1, RND3, RAC1, RAC2, PPP1R12A, RAC3, RHOB, RHOG, RHOJ, PAK4, RHOA
